Source: Rummagene, which extracts columns of genes from supplementary tables. Genes are given as human symbols even where the study used another organism, and not in the table's order.

Genes (6): BAG6, C6orf47, CLIC1, GPANK1, MSH5, PRB3
Column: SC-014-D3SC01997G-s001.pdf-3-Species

Paper: PMC10355107
